Paper: PMC9645763
Gene lists read by software from the paper's tables and supplementary files (Rummagene). Names were converted to human gene symbols, whatever the organism studied; row order is not kept.

Column: 41467_2022_34431_MOESM5_ESM.xlsx-Figure_6d-Percentage_of_input; 41467_2022_34431_MOESM5_ESM.xlsx-Figure_6e-Percentage_of_input
Genes (6): GATA4 NANOG HOXA7 NES HOXD12 FGF5
